Paper: PMC11881334
Source: Rummagene, which extracts columns of genes from supplementary tables. Genes are given as human symbols even where the study used another organism, and not in the table's order.

Column: 12967_2025_6288_MOESM3_ESM.csv--Expo_Gene; 12967_2025_6288_MOESM3_ESM.csv--Outco_ID; 12967_2025_6288_MOESM3_ESM.csv--Outco_Gene
Genes (145): ARSA ARSB ATF6 ATG10 ATG101 ATG12 ATG13 ATG16L1 ATG16L2 ATG2B ATG4B ATG4C ATG4D ATG7 ATG9B ATIC BAG3 BAK1 BAX BCL2 BCL2L1 BID BIRC5 BIRC6 BNIP1 BNIP3 BNIP3L CALCOCO2 CAMKK2 CANX CAPN1 CAPN10 CAPN2 CASP3 CASP8 CCL2 CD46 CDKN1A CDKN1B CFLAR CHMP4B CTSB CTSD CTSL DAPK1 DAPK2 DNAJB1 DRAM1 EDEM1 EEF2 EIF2AK2 EIF2AK3 EIF4G1 ERBB2 ERN1 FADD FAS FKBP1A FKBP1B FOXO1 GAA GABARAPL1 GAPDH GNAI3 HDAC1 HGS HSP90AB1 HSPA5 HSPA8 IKBKB IL24 IRGM ITGA3 ITGA6 ITGB1 ITPR1 KIF5B KLHL24 MAP1LC3A MAP1LC3B MAPK1 MAPK3 MAPK8 MAPK8IP1 MAPK9 MLST8 MTOR NAF1 NBR1 NCKAP1 NFE2L2 NFKB1 NPC1 NRG1 PARP1 PEX14 PIK3C3 PIK3R4 PINK1 PPP1R15A PRKAB1 PRKCD PRKCQ PTK6 RAB1A RAB33B RAB5A RAB7A RAC1 RAF1 RB1 RHEB RPTOR RUBCN SAR1A SERPINA1 SESN2 SH3GLB1 SIRT1 SIRT2 SPNS1 SQSTM1 STK11 SUPT20H TBK1 TM9SF1 TNFSF10 TP53 TP53INP2 TP63 TP73 TSC1 TUSC1 ULK1 ULK2 ULK3 USP10 UVRAG VAMP3 VMP1 WDFY3 WDR45B WIPI1 WIPI2 ZFYVE1

Column: 12967_2025_6288_MOESM4_ESM.csv--Gene; 12967_2025_6288_MOESM4_ESM.csv--gene_name; 12967_2025_6288_MOESM4_ESM.csv--ENSEMBL; 12967_2025_6288_MOESM5_ESM.csv--Gene; 12967_2025_6288_MOESM5_ESM.csv--ENSEMBL; and 2 more
Genes (169): ARNT ARSA ARSB ATF6 ATG10 ATG101 ATG12 ATG13 ATG16L1 ATG16L2 ATG2B ATG3 ATG4B ATG4C ATG4D ATG7 ATG9B ATIC BAG3 BAK1 BAX BCL2 BCL2L1 BID BIRC5 BIRC6 BNIP1 BNIP3 BNIP3L CALCOCO2 CAMKK2 CANX CAPN1 CAPN10 CAPN2 CASP3 CASP8 CCL2 CD46 CDKN1A CDKN1B CFLAR CHMP4B CTSB CTSD CTSL CX3CL1 DAPK1 DAPK2 DIRAS3 DLC1 DNAJB1 DRAM1 EDEM1 EEF2 EEF2K EGFR EIF2AK2 EIF2AK3 EIF4EBP1 EIF4G1 ERBB2 ERN1 FADD FAS FKBP1A FKBP1B FOXO1 GAA GABARAPL1 GAPDH GNAI3 GRID1 GRID2 HDAC1 HGS HSP90AB1 HSPA5 HSPA8 HSPB8 IKBKB IKBKE IL24 IRGM ITGA3 ITGA6 ITGB1 ITGB4 ITPR1 KIF5B KLHL24 MAP1LC3A MAP1LC3B MAP2K7 MAPK1 MAPK3 MAPK8 MAPK8IP1 MAPK9 MLST8 MTOR NAF1 NBR1 NCKAP1 NFE2L2 NFKB1 NKX2-3 NPC1 NRG1 NRG2 NRG3 P4HB PARP1 PELP1 PEX14 PIK3C3 PIK3R4 PINK1 PPP1R15A PRKAB1 PRKCD PRKCQ PRKN PTK6 RAB1A RAB33B RAB5A RAB7A RAC1 RACK1 RAF1 RB1 RB1CC1 RGS19 RHEB RPTOR RUBCN SAR1A SERPINA1 SESN2 SH3GLB1 SIRT1 SIRT2 SPNS1 SQSTM1 STK11 SUPT20H TBK1 TM9SF1 TNFSF10 TP53 TP53INP2 TP63 TP73 TSC1 TSC2 TUSC1 ULK1 ULK2 ULK3 USP10 UVRAG VAMP3 VMP1 WDFY3 WDR45B WIPI1 WIPI2 ZFYVE1

Column: 12967_2025_6288_MOESM8_ESM.csv--probeID; 12967_2025_6288_MOESM8_ESM.csv--Gene; 12967_2025_6288_MOESM8_ESM.csv--SYMBOL; 12967_2025_6288_MOESM9_ESM.csv--probeID; 12967_2025_6288_MOESM9_ESM.csv--Gene; and 1 more
Genes (183): APOL1 ARNT ARSA ARSB ATF4 ATF6 ATG10 ATG101 ATG12 ATG13 ATG14 ATG16L1 ATG16L2 ATG2B ATG3 ATG4B ATG4C ATG4D ATG5 ATG7 ATG9A ATG9B ATIC BAG1 BAG3 BAK1 BAX BCL2 BCL2L1 BECN1 BID BIRC5 BIRC6 BNIP1 BNIP3 BNIP3L CALCOCO2 CAMKK2 CANX CAPN1 CAPN10 CAPN2 CAPNS1 CASP1 CASP3 CASP4 CASP8 CCL2 CCR2 CD46 CDKN1A CDKN1B CDKN2A CFLAR CHMP2B CHMP4B CLN3 CTSB CTSD CTSL CXCR4 DAPK1 DAPK2 DDIT3 DNAJB1 DNAJB9 DRAM1 EDEM1 EEF2 EIF2AK2 EIF2AK3 EIF2S1 EIF4G1 ERBB2 ERN1 ERO1A FADD FAS FKBP1A FKBP1B FOS FOXO1 GAA GABARAPL1 GABARAPL2 GAPDH GNAI3 HDAC1 HGS HIF1A HSP90AB1 HSPA5 HSPA8 IFNG IKBKB IL24 IRGM ITGA3 ITGA6 ITGB1 ITPR1 KIF5B KLHL24 MAP1LC3A MAP1LC3B MAPK1 MAPK3 MAPK8 MAPK8IP1 MAPK9 MLST8 MTOR MYC NAF1 NAMPT NBR1 NCKAP1 NFE2L2 NFKB1 NLRC4 NPC1 NRG1 PARP1 PEA15 PEX14 PIK3C3 PIK3R4 PINK1 PPP1R15A PRKAB1 PRKAR1A PRKCD PRKCQ PTEN PTK6 RAB11A RAB1A RAB24 RAB33B RAB5A RAB7A RAC1 RAF1 RB1 RELA RHEB RPS6KB1 RPTOR RUBCN SAR1A SERPINA1 SESN2 SH3GLB1 SIRT1 SIRT2 SPHK1 SPNS1 SQSTM1 ST13 STK11 SUPT20H TBK1 TM9SF1 TNFSF10 TP53 TP53INP2 TP63 TP73 TSC1 TUSC1 ULK1 ULK2 ULK3 USP10 UVRAG VAMP3 VEGFA VMP1 WDFY3 WDR45B WIPI1 WIPI2 ZFYVE1

Column: 12967_2025_6288_MOESM10_ESM.csv--probeID; 12967_2025_6288_MOESM10_ESM.csv--Gene; 12967_2025_6288_MOESM10_ESM.csv--SYMBOL
Genes (182): APOL1 ARNT ARSA ARSB ATF4 ATF6 ATG10 ATG101 ATG12 ATG13 ATG14 ATG16L1 ATG16L2 ATG2B ATG3 ATG4B ATG4C ATG4D ATG5 ATG7 ATG9A ATG9B ATIC BAG1 BAG3 BAK1 BAX BCL2 BCL2L1 BECN1 BID BIRC5 BIRC6 BNIP1 BNIP3 BNIP3L CALCOCO2 CAMKK2 CANX CAPN1 CAPN10 CAPN2 CAPNS1 CASP1 CASP3 CASP4 CASP8 CCL2 CCR2 CD46 CDKN1A CDKN1B CDKN2A CFLAR CHMP2B CHMP4B CLN3 CTSB CTSD CTSL CXCR4 DAPK1 DAPK2 DDIT3 DNAJB1 DNAJB9 DRAM1 EDEM1 EEF2 EIF2AK2 EIF2AK3 EIF2S1 EIF4G1 ERBB2 ERN1 ERO1A FADD FAS FKBP1A FKBP1B FOS FOXO1 GAA GABARAPL1 GABARAPL2 GAPDH GNAI3 HDAC1 HGS HIF1A HSPA5 HSPA8 IFNG IKBKB IL24 IRGM ITGA3 ITGA6 ITGB1 ITPR1 KIF5B KLHL24 MAP1LC3A MAP1LC3B MAPK1 MAPK3 MAPK8 MAPK8IP1 MAPK9 MLST8 MTOR MYC NAF1 NAMPT NBR1 NCKAP1 NFE2L2 NFKB1 NLRC4 NPC1 NRG1 PARP1 PEA15 PEX14 PIK3C3 PIK3R4 PINK1 PPP1R15A PRKAB1 PRKAR1A PRKCD PRKCQ PTEN PTK6 RAB11A RAB1A RAB24 RAB33B RAB5A RAB7A RAC1 RAF1 RB1 RELA RHEB RPS6KB1 RPTOR RUBCN SAR1A SERPINA1 SESN2 SH3GLB1 SIRT1 SIRT2 SPHK1 SPNS1 SQSTM1 ST13 STK11 SUPT20H TBK1 TM9SF1 TNFSF10 TP53 TP53INP2 TP63 TP73 TSC1 TUSC1 ULK1 ULK2 ULK3 USP10 UVRAG VAMP3 VEGFA VMP1 WDFY3 WDR45B WIPI1 WIPI2 ZFYVE1

Column: 12967_2025_6288_MOESM11_ESM.csv--probeID; 12967_2025_6288_MOESM11_ESM.csv--ENSEMBL; 12967_2025_6288_MOESM12_ESM.csv--probeID; 12967_2025_6288_MOESM12_ESM.csv--ENSEMBL; 12967_2025_6288_MOESM13_ESM.csv--probeID; and 1 more
Genes (36): APOL1 ARSA ARSB BID CALCOCO2 CAPN1 CASP3 CD46 CDKN1B CHMP2B CTSB CTSD CX3CL1 DAPK2 DNAJB1 ERN1 ERO1A FAS FKBP1B FOXO3 GAA GABARAPL2 GAPDH MAP1LC3A MAPK3 MAPK8 MAPK9 NFKB1 P4HB RAB1A SAR1A SERPINA1 SPHK1 ST13 ULK3 VEGFA
